Paper: PMC7824949
Gene lists read by software from the paper's tables and supplementary files (Rummagene). Names were converted to human gene symbols, whatever the organism studied; row order is not kept.

Column: 12935_2021_Article_1762.nxml--Hub_genes
Caption: curves showed that among the 19 hub genes, high expression of 12 genes, including MCM**6**  Survival analysis for 12 significantly up-regulated hub genes in TCGA-LIHCHR(95 %CI)MCM6CCNB1CDC20NDC80ZWINTASPMCENPUMCM3MCM5ECT2CDC7DLGAP5
Genes (19): ASPM BUB1B CCNA2 CCNB1 CDC20 CDC7 CENPU DLGAP5 ECT2 FANCI GMNN HELLS MCM3 MCM5 MCM6 NDC80 NUSAP1 RRM1 ZWINT

Column: 12935_2021_Article_1762.nxml--Hubgenes
Genes (12): ASPM CCNB1 CDC20 CDC7 CENPU DLGAP5 ECT2 MCM3 MCM5 MCM6 NDC80 ZWINT
